Paper: PMC7849364 (part 1 of 2)
Source: Rummagene, which extracts columns of genes from supplementary tables. Genes are given as human symbols even where the study used another organism, and not in the table's order.

Column: supp_gad.342378.120_Supplemental_Table_S2-S3.xlsx-Table_S2-Table_S2_Genes_downgulated_in_the_adult_b_cell_post_SIX2kd_p_0_05
Caption: Supplemental Material
Genes (1236): A1CF, AACS, ABCA2, ABCA3, ABCA7, ABCC3, ABCC4, ABCC5, ABHD14A, ABHD14B, ABHD15, ABLIM1, ABLIM2, ACADVL, ACAT1, ACCS, ACLY, ACOT7, ACOXL, ACSL6, ACTB, ACTG1, ACTN1, ADA2, ADAMTS2, ADAMTSL2, ADAP2, ADCY1, ADCYAP1, ADSS1, AGPAT2, AGT, AHNAK2, AK4, AKR7A3, AKT2, ALDH1A1, ALDH2, ALDOA, ALMS1, ALOX5, ALS2CL, AMZ1, ANGPTL4, ANKH, ANKRD16, ANKRD24, ANKRD34C, ANKRD36C, ANKRD37, ANKRD6, ANP32A, ANXA11, ANXA6, ANXA7, AP1M2, APBA1, APCDD1L, APH1A, APMAP, APOH, APPL2, AQP3, ARF5, ARFGEF3, ARHGAP32, ARHGEF10L, ARL15, ARL3, ARL4D, ARLN, ARNT2, ARPIN, ARSD, ASB13, ASB9, ASCL1, ASCL2, ASRGL1, ATF6B, ATG10, ATG16L2, ATL1, ATP11A, ATP1A1, ATP1B1, ATP2A3, ATP2B4, ATP6V0E1, ATP6V0E2, ATP8A1, ATRN, B3GNT3, B4GALNT3, BAALC, BABAM2, BACE2, BAIAP2, BAIAP3, BBLN, BCAM, BCO1, BCO2, BCR, BDKRB2, BHMT2, BIN3, BLOC1S6, BMP1, BNIP3, BOC, BORCS7, BRINP1, BSG, BSPRY, BTN3A3, C12orf75, C1GALT1C1, C1QL1, C1RL, C1orf115, C1orf210, C22orf42, C2CD2, C4A, C4B, C5orf63, C7orf25, CA11, CABLES1, CABP7, CACNA1A, CACNA1C, CACNA1D, CACNA1H, CACNA2D2, CACNB3, CACNG4, CADPS, CALM2, CAMK1D, CAMK2B, CAMK2N1, CAMKK2, CAP2, CAPN1, CAPN13, CAPN2, CAPN3, CAPS, CARD11, CASR, CASZ1, CAT, CBLC, CBLN4, CBX7, CCDC149, CCDC159, CCDC167, CCDC183, CCDC191, CCDC198, CCDC74B, CCDC85C, CCDC92, CCKBR, CCM2, CCND2, CCNI, CCNL2, CD46, CD5, CD72, CD9, CD99, CDC25B, CDC50B, CDH1, CDH22, CDH6, CDHR1, CDK2AP1, CDKN1A, CDKN1C, CELF4, CELSR2, CEP68, CERCAM, CERK, CFAP410, CFAP90, CFC1, CFD, CFI, CFTR, CGNL1, CHD1L, CHD3, CHDH, CHGA, CHGB, CHID1, CHLSN, CHRM3, CHST4, CIROZ, CLCN3, CLDN3, CLDN4, CLDN7, CLMN, CLTRN, CLU, CMC4, CMIP, CMTM4, CMTM8, CNKSR2, CNTNAP3, COG2, COL27A1, COL6A1, COL9A2, COMMD10, COMMD7, CORO2B, COTL1, CPB1, CPE, CPLX1, CPLX2, CPNE4, CPQ, CRACDL, CREG2, CRELD2, CRHR1, CRMP1, CROCC, CRTC1, CRYBA2, CRYL1, CRYZ, CSNK1E, CSRP1, CST3, CTAGE6, CTNND2, CTSB, CTSO, CTSV, CTXN2, CUX1, CXCR4, CXXC5, CYB5A, CYB5R3, CYBA, CYFIP2, CYS1, CYTH1, DACH2, DAP, DBI, DCTN1, DCX, DDAH2, DDC, DDR1, DDX17, DDX5, DEGS2, DEMA1, DENND6B, DEPP1, DEPTOR, DGCR2, DHFR2, DHRS2, DHRS7, DIAPH2, DIP2C, DIPK1B, DIRAS3, DLGAP4, DLK1, DLL1, DMKN, DNAH3, DNAH5, DNAJB1, DNM1, DNPH1, DOCK1, DOCK9, DOK4, DOP1B, DPH6, DPP6, DPP7, DPYSL2, DPYSL3, DSCAML1, DSP, DTD1, DUT, DYNLT3, DZIP1L, ECE2, ECEL1, ECHDC2, ECPAS, EDN3, EFR3B, EGFL7, EGFL8, EGR1, EHBP1, EHF, EIF3H, ELAPOR1, ELF3, ELFN2, EMB, EMC1, EMC10, ENGASE, ENO2, ENPP5, ENTPD1, ENTPD3, ENTPD6, ENTREP1, EPB41L1, EPB41L4B, EPCAM, EPHX2, ERGIC1, ERLN, ERMP1, ESRRG, ESYT1, EVL, EXOC7, EXPH5, EZH1, F12, FA2H, FAM107A, FAM120B, FAM131C, FAM171A1, FAM181B, FAM20C, FAM222A, FAM228B, FAM229B, FAM3B, FAM47E, FARP1, FBLN1, FBLN7, FBP1, FBXO17, FBXO2, FBXO44, FCGRT, FFAR1, FFAR2, FFAR4, FGF12, FGF14, FGFR1, FGGY, FJX1, FKTN, FNBP1L, FOS, FRRS1L, FRY, FSTL4, FUT2, FXN, FXYD2, FXYD3, FXYD5, FXYD6, FYB2, GAA, GABARAPL2, GABRA2, GALNT10, GALNT11, GALNT12, GALNT14, GALNT18, GAMT, GAREM1, GATA4, GBE1, GC, GCG, GCGR, GCH1, GCK, GCSH, GDA, GDI1, GDPD5, GGACT, GHDC, GHRL, GIPR, GJB1, GLRX, GLT8D2, GM2A, GNAZ, GNB5, GNG10, GNG7, GNPTAB, GOLGA6L9, GOLGA8A, GOLGA8B, GOLPH3, GPD1, GPI, GPLD1, GPR143, GPR148, GPR27, GPRASP1, GPSM1, GPX2, GRAMD1A, GREM1, GREM2, GRHPR, GRIA2, GRIA3, GRIK2, GRIN3B, GRIPAP1, GRM1, GSN, GSTA1, GSTA4, GSTM2, GTF2I, GTF2IRD2B, GUK1, H1-4, H3-3A, HACD3, HAP1, HDAC1, HDHD2, HECTD1, HEPACAM2, HGD, HHAT, HHATL, HIBADH, HIBCH, HIGD1A, HILPDA, HIPK2, HIVEP3, HLCS, HMGN2, HMGN3, HNRNPA1, HOOK2, HOPX, HPN, HPRT1, HPX, HS6ST3, HSD3B7, HSF4, HSP90AA1, HSPA12A, HSPA1B, HSPA8, HSPD1, HSPE1, HTR1F, HYDIN, IAPP, ICA1, IDH2, IDNK, IDS, IDUA, IER3, IGF1R, IGFBP2, IGFBP3, IGFBP5, IGFBP7, IGIP, IGSF1, IGSF21, IL10RA, IL11RA, IL17RB, IL17RC, IL1A, IL1R1, IL20RA, ILDR1, IMPA2, IMPDH1, INS, INSYN1, INSYN2A, IQSEC1, IQSEC3, IRX3, ISYNA1, ITFG2, ITGA6, ITM2C, ITPR3, JAKMIP3, JAM3, JRK, JUP, KAT6B, KBTBD11, KCNA5, KCND3, KCNIP2, KCNJ6, KCNK1, KCNK16, KCNK17, KCNK3, KCNMA1, KCNMB2, KCNQ2, KDF1, KIAA1549, KIAA1614, KIF12, KIF26B, KIF3C, KIF5C, KIRREL3, KISS1R, KLF12, KLHL23, KLHL27, KLHL29, KLHL36, KMT5C, KNDC1, KREMEN1, LAMA5, LBP, LGI3, LIMCH1, LINGO2, LLGL2, LMAN2L, LMO1, LOC102724023, LOXL1, LOXL4, LPCAT1, LPIN3, LPP, LRBA, LRFN2, LRFN3, LRIG1, LRP1, LRP2BP, LRP6, LRRC20, LRRC61, LRRC75A, LRRN1, LYRM9, MACF1, MAFB, MAGED2, MAGED4, MAGI1, MAGI2, MALL, MAN1C1, MAP1LC3A, MAP3K15, MAP3K5, MAP6, MAPK10, MAPK4, MAPRE3, MAPT, MARVELD3, MAST1, MATCAP1, MATN2, MBOAT2, MBP, MCF2L, MCOLN3, MCTP2, MDH1B, MDH2, ME3, MEAF6, MEGF6, MEGF9, MEIS1, MEIS3, MERTK, METRN, MGAM2, MGAT4C, MICAL1, MICAL3, MICU2, MIF, MIMS2, MISP, MLLT6, MLXIPL, MNMIP1, MPP2, MPPE1, MRAP2, MRLN, MROH7, MRPS27, MRPS35, MRTFB, MS4A8, MSN, MSRB2, MT1E, MT1F, MT1X, MTA3, MTERF2, MTMR11, MTNAP1, MUC13, MXRA7, MYH10, MYH14, MYH9, MYL6, MYL7, MYO15B, MYO1D, MYO5B, MYO5C, MYO6, MYO7A, MYT1L, NAAA, NANOS1, NAPEPLD, NAV1, NBEAL1, NBEAL2, NBPF15, NBPF3, NCAM1, NCKAP5, NDRG1, NDUFS2, NECAB1, NECAB2, NEIL2, NELL2, NEURL1, NEUROD1, NFAM1, NFASC, NFIC, NFIX, NFKBID, NHERF2, NINL, NIPSNAP3A, NKX6-1, NLRP1, NME3, NOMO1, NONO, NOXA1, NPAS2, NPDC1, NPEPL1, NPW, NRBP2, NRCAM, NRXN2, NSG1, NTRK1, NUDT14, NUDT3, NUP210, NXPH3, NYNRIN, OBSL1, OCRL, OGFOD3, OLFM1, OLIG1, OLIG3, OMA1, OTULINL, P2RX2, P3H3, P3H4, P4HA2, PACRG, PACS2, PACSIN1, PALM2AKAP2, PAM, PAPSS2, PAQR8, PAX6, PBLD, PBX1, PCBD1, PCBP4, PCDH20, PCDHA10, PCDHA6, PCDHA7, PCDHB10, PCDHB13, PCDHB14, PCDHB5, PCDHB6, PCDHGA12, PCDHGA2, PCDHGA4, PCDHGA8, PCDHGB7, PCGF3, PCP4, PCSK1N, PCSK2, PCSK6, PCYOX1L, PDE8B, PDE9A, PDGFA, PDGFD, PDXP, PEBP1, PEX11B, PEX2, PFKL, PFKP, PFN2, PGAP2, PGAP3, PGAP4, PGK1, PHACTR2, PHKA2, PHLDB2, PI4KA, PICK1, PIGM, PIGZ, PIP5K1C, PIPOX, PITPNC1, PKDCC, PKM, PLA2G6, PLCB1, PLCB4, PLCE1, PLCH1, PLCH2, PLCL1, PLD2, PLD3, PLEKHA2, PLEKHA5, PLEKHA6, PLEKHB1, PLEKHG4, PLEKHG6, PLEKHH1, PLEKHN1, PLOD2, PLOD3, PLXDC1, PLXDC2, PLXNB1, PLXND1, PMVK, PNMA2, PNMA8A, PNPLA4, POLD2, POLR2J2, POMGNT1, POP4, PPIP5K1, PPL, PPP1CA, PPP1R36, PPP1R9A, PPP2R2C, PPY, PRAG1, PRDX1, PRDX3, PRDX4, PRKACA, PRKAG2, PRMT2, PROC, PROCR, PRODH, PRPH, PRPS2, PRR15L, PRR36, PRSS22, PRSS23, PRUNE2, PSAP, PSD, PSD4, PSEN2, PSKH1, PTDSS1, PTGDR2, PTGES2, PTGR2, PTK2B, PTK7, PTOV1, PTP4A3, PTPN3, PTPN6, PTPRD, PTPRF, PTPRN, PTPRN2, PTPRS, PTPRT, PXK, QDPR, QPCT, QSOX1, RAB11B, RAB15, RAB17, RAB20, RAB25, RAB26, RAB31, RAB3B, RAB3IP, RAB4B, RAB9B, RABL3, RABL6, RAD21, RAI1, RALGPS1, RAP1GAP, RAP1GAP2, RAPGEF5, RASA4, RASA4B, RASGRF1, RASSF2, RASSF7, RBIS, RBL2, RBP1, RBP4, RBPMS, RCAN3, RDX, REEP1, RFPL2, RFTN1, RGL3, RGS11, RGS2, RHBDL1, RHOBTB3, RHOU, RIC3, RIMBP2, RIN2, RNF170, RNF186, RNF212, RNF214, RNF220, ROGDI, ROR1, ROR2, RPH3AL, RPL22, RPL3, RPL7A, RPS4X, RPS6, RSAD1, RTL8C, RTN1, RTN4RL1, RUFY3, RWDD3, RYR2, S100B, SARDH, SASH1, SCAMP1, SCAPER, SCARB1, SCD5, SCG5, SCGB2A1, SCN1B, SCN8A, SCN9A, SCNN1A, SCP2, SCTR, SDHC, SDK1, SDK2, SEC11C, SELENOW, SEMA3E, SEMA4B, SEMA5A, SERGEF, SERP2, SERPINE2, SERPINH1, SERTM1, SETBP1, SETD7, SEZ6L2, SFT2D3, SFTPD, SFXN4, SGK2, SGSM1, SGSM3, SH3PXD2A, SH3YL1, SHC3, SHISA4, SHISA6, SHISAL2B, SHROOM1, SHROOM2, SIAE, SIGIRR, SIGLEC15, SIL1, SIX2, SLC12A8, SLC16A12, SLC18A2, SLC22A17, SLC25A12, SLC25A27, SLC25A29, SLC25A34, SLC27A6, SLC29A1, SLC30A2, SLC35D3, SLC35F3, SLC44A2, SLC44A3, SLC4A3, SLC4A4, SLC4A8, SLC5A1, SLC66A3, SLC75A1, SLC7A4, SLCO3A1, SLCO5A1, SLIT1, SMAD9, SMARCA2, SMARCD3, SMCO4, SMIM22, SMIM24, SMIM32, SMIM5, SMKR1, SMOC1, SMPD3, SMPDL3A, SMPDL3B, SNAP25, SNCB, SNRNP35, SNTA1, SNTG2, SNUPN, SNX29, SORBS2, SORL1, SOX4, SPACA9, SPATA13, SPATA20, SPEG, SPIDR, SPIN2B, SPINT1, SPINT2, SPON2, SPPL2B, SPTBN4, SRC, SRGAP3, SRI, SRP14, SRP9, SRRM3, SSC5D, SSTR2, SSX2IP, ST14, ST6GALNAC5, ST6GALNAC6, ST8SIA3, STEAP2, STEAP3, STK33, STMN2, STMP1, STRC, STS, STUB1, STX2, STXBP1, STXBP6, STYXL1, SULF1, SULF2, SULT4A1, SUN1, SUN2, SUSD4, SUSD6, SVOP, SYNE2, SYNE4, SYNGR1, SYNPO, SYT16, SYT17, SYT7, TAF9, TAGLN3, TBC1D22A, TBC1D4, TBC1D8, TBCB, TCERG1L, TCF7L2, TCHH, TCTN1, TECR, TENM1, TFCP2L1, TGM2, TGOLN2, THBD, TIAM1, TLE2, TLE5, TLE6, TM4SF4, TMBIM4, TMC4, TMCC1, TMEM125, TMEM131, TMEM132A, TMEM132B, TMEM132D, TMEM145, TMEM150C, TMEM158, TMEM163, TMEM17, TMEM176A, TMEM176B, TMEM179, TMEM184A, TMEM184B, TMEM237, TMEM255A, TMEM259, TMEM37, TMEM42, TMEM47, TMEM54, TMEM59, TMEM61, TMEM74B, TMEM9, TMOD1, TMPRSS6, TMSB4X, TMTC4, TMX4, TNR, TNS1, TNS2, TOP6BL, TOX3, TP53I11, TPCN1, TPD52, TPI1, TPM1, TPM4, TRAP1, TRAPPC6A, TRERF1, TRIB2, TRIM2, TRIM46, TRIM68, TRMT9B, TRO, TRPM3, TRPM4, TSHZ2, TSKU, TSPAN1, TSPAN13, TSPAN4, TSPAN7, TSPEAR, TSPOAP1, TTC7B, TTLL6, TTR, TUB, TUBA1A, TUBA8, TUBB2B, TUNAR, TUSC3, TXNDC5, TYW3, UCHL1, ULK2, ULK3, UNC13A, UNC5A, UNC5B, UNC5CL, UNC5D, UNC79, UNC80, UNK, UQCC2, URGCP, UROS, USH1C, USP43, VAT1L, VCAN, VIL1, VLDLR, VPS13A, VTN, VWA1, VWA5A, VWA7, VWDE, WBP1, WDR1, WDR18, WDR45B, WDR91, WFS1, WNT4, WSB1, WSB2, WSCD1, WSCD2, WWC1, WWC3, XDH, XKR4, XTBD1, YWHAH, ZBTB20, ZBTB22, ZC2HC1A, ZC3H3, ZDHHC22, ZFTA, ZFYVE28, ZKSCAN1, ZKSCAN7, ZMIZ2, ZMYM3, ZNF135, ZNF320, ZNF362, ZNF395, ZNF428, ZNF512, ZNF609, ZNF652, ZNF662, ZNF827, ZNF860, ZNRF1

Column: supp_gad.342378.120_Supplemental_Table_S2-S3.xlsx-Table_S3-Table_S3_Genes_upregulated_in_the_adult_b_cell_post_SIX2kd_p_0_05
Caption: Supplemental Material
Genes (908): AASDHPPT, ABCF1, ABHD5, ACAT2, ACD, ACTMAP, ACTR5, ADAM20, ADAT3, ADIPOR2, ADM2, ADNP, AEN, AFG2B, AGPS, ALG3, AMDHD2, ANAPC1, ANKRD40, ANKRD53, AOC3, AP5B1, AP5Z1, APH1B, ARF4, ARHGAP11A, ARHGAP11B, ARHGEF37, ARID3B, ARID4A, ARK2N, ARL14, ARL4A, ARL5B, ARMS2, ARRDC4, ARSK, ASB1, ASB11, ASB15, ASIC3, ASPM, ATAD3A, ATAD5, ATF3, ATF7IP, ATG14, ATG2A, ATL2, ATP6V1G2, ATP8B2, ATRIP, ATXN2L, ATXN7, AURKA, AVL9, B3GALNT2, B3GNT5, BAAT, BAK1, BAZ1A, BBC3, BHLHA15, BLOC1S3, BOLA2B, BRCA2, BRD2, BST2, BTK, BTLA, C17orf107, C18orf21, C19orf47, C1QTNF9, C21orf91, C2CD2L, C5orf34, C8G, CABYR, CACNB1, CALU, CAPN15, CBARP, CBLL1, CBX4, CCDC116, CCDC117, CCDC13, CCDC134, CCDC17, CCDC34, CCL2, CCL20, CCL5, CCN2, CCNA2, CCNB1, CCNB1IP1, CCNB2, CCNL1, CCNT2, CCNYL1, CCR10, CCSAP, CD164, CD274, CD300A, CD300LB, CD68, CD79A, CDC25A, CDC37L1, CDC45, CDC6, CDCA5, CDCA7L, CDKL4, CDKN1B, CDKN2AIP, CDR2L, CEBPB, CEBPG, CEMP1, CENPK, CENPM, CEP162, CEP290, CEP76, CEP85, CETP, CFAP210, CFAP77, CFAP91, CGGBP1, CHAC1, CHAF1B, CHAMP1, CHD2, CHKA, CILK1, CITED2, CKS1B, CLCN6, CLDN14, CLDN15, CLDND2, CLPB, CLSPN, CLUH, CMYA5, CNOT1, CNOT4, CNTF, COA7, COG3, COMP, CORIN, CPEB1, CPEB2, CPSF6, CPT1A, CREB3, CREBRF, CRTC2, CSF3, CSGALNACT2, CSPP1, CSRNP1, CSRNP2, CTDSPL2, CTH, CTNS, CXCL1, CXCL2, CXCL5, CXCL6, CXorf38, CYB5D1, CYB5R4, CYP27B1, CYSRT1, CYTH3, DAPP1, DCAF12, DCAF17, DCAF4L1, DCLRE1B, DCP1B, DCUN1D3, DDIAS, DDIT3, DDX18, DDX20, DDX39A, DDX52, DDX55, DNAH11, DNAH7, DNAJB11, DNAL1, DPH2, DSCC1, DUSP14, DUSP28, DUSP5, DYNLT2, DYRK1A, E2F6, E2F7, EDC3, EDEM1, EEF1AKMT3, EFL1, EIF2AK3, EIF2S1, EIF2S2, EIF4EBP3, EIF5, EIF5A2, EMC9, ENO4, ENTR1, ENTREP3, ERBB4, ERI1, ESAM, ESF1, ESPL1, ETF1, ETS1, EXOSC5, FADS1, FAM168B, FAM86B1, FAM91A1, FANCA, FAS, FBXL17, FBXL19, FBXL6, FBXO46, FBXW11, FDXR, FEN1, FERRY3, FGF13, FHIP1A, FICD, FKBPL, FLCN, FNIP1, FOSL2, FRS2, FRZB, FST, FZD6, G2E3, GABRR2, GADD45A, GADD45B, GALE, GAS2L3, GATAD2A, GBP2, GCDH, GCFC2, GCLM, GCNA, GDF15, GDNF, GID4, GINS1, GJB7, GLRX3, GNL3, GOLT1B, GPATCH11, GPATCH3, GPC5, GPN3, GPR142, GPT2, GRIN2C, GRPEL2, GRWD1, GSK3A, GSKIP, GSTCD, GTF2H1, GTF3C4, GZF1, H1-0, H1-6, H2AC18, H2AC19, H2AC25, H2AJ, H2AX, H2BC11, H2BC12, H3C4, H4C11, H4C15, H4C16, H4C5, H4C8, HAPSTR1, HASPIN, HBEGF, HERC5, HGH1, HMGCR, HMGCS1, HMOX1, HRK, HSPA13, HSPA14, HSPBAP1, HUS1, ICAM1, IDI1, IFFO2, IFI27, IFI44L, IFIT2, IFIT3, IFITM3, IKBIP, IKZF5, IL11, IL17B, IL1RN, ING2, ING3, INHBE, INSIG1, INTS5, IRF2BP1, IRF7, ISG20, ISG20L2, ISOC2, ITCH, ITGA2B, KANK3, KBTBD2, KBTBD8, KCNJ10, KCNJ14, KCNJ2, KDM2B, KDM6A, KHSRP, KIF18A, KIF20B, KIF24, KIF27, KIFC1, KLF11, KLF15, KLF16, KLF3, KLF4, KLHL15, KLHL18, KLHL21, KLHL28, KLHL41, KMT5A, KPNA1, KPNA2, LACTB, LAMB4, LAT, LEAP2, LEPR, LGALSL, LIF, LIN52, LINS1, LONRF3, LRIT3, LRRC37B, LRRC39, LRRC66, LRRC73, LRRN3, LRTM3, LSM11, LSM14B, LSMEM1, LYAR, LYG1, LYPD1, MAB21L3, MAD2L1BP, MADCAM1, MAK16, MAP1S, MAP3K7CL, MAP3K8, MAPKAPK2, MASTL, MAX, MCEE, MCL1, MCM2, MCM4, MCOLN1, MDM2, MED26, MEF2D, MEPCE, METTL1, METTL2B, METTL6, MFSD8, MGAT2, MGME1, MICALL2, MID1IP1, MIER1, MIPEP, MIS12, MISFA, MKLN1, MMP14, MMS22L, MND1, MOB1A, MOCOS, MPV17L2, MRAS, MRE11, MRGBP, MSANTD2, MSMO1, MTF1, MTG2, MTHFD2, MTMR12, MTPAP, MTRF1L, MYBBP1A, MYO1A, MYOCOS, NAA30, NEB, NEK10, NETO2, NEURL2, NEXN, NFATC2IP, NFATC3, NFKB2, NFKBIA, NFKBIB, NFKBIE, NIFK, NIP7, NKPD1, NKX3-1, NLRC4, NOCT, NOL8, NOPCHAP1, NPIPB15, NPIPB9, NR1D1, NR4A2, NR6A1, NRAS, NRF1, NSG2, NSMCE2, NT5C3A, NUDT4B, NUDT8, NUFIP1, NUFIP2, NUP153, NUP210L, NUP50, NUS1, NUSAP1, NXPH4, OBI1, OGFOD2, OLFML3, OPN1SW, ORC2, ORC6, OSBPL11, OSBPL3, OSGIN1, OSGIN2, OVGP1, PAIP2B, PAK1IP1, PALB2, PANK2, PANX1, PARD6B, PATL1, PATL2, PBX2, PCGF5, PCGF6, PDE7B, PDF, PDP2, PDPR, PDRG1, PEA15, PEG10, PELP1, PEX5, PHF19, PHF7, PHLDA1, PHLDA3, PIGW, PIM2, PIP4P1, PIP5K1A, PISD, PKD1L1, PLAA, PLAGL2, PLD6, PLK4, PML, PNO1, POLE3, POLE4, POLH, POLR1B, POLR1E, POLR1G, POLR2A, POLR3A, POLR3D, POMZP3, POSTN, POU3F1, PPAT, PPIF, PPM1D, PPP1R12A, PPP1R8, PPP3R1, PPTC7, PRCC, PRDM15, PRDM4, PRG4, PRICKLE3, PRKAA2, PRKAB1, PRKD2, PRMT3, PRMT5, PROB1, PROSER1, PRPF4, PRR14, PRR18, PRR29, PRRC1, PRRG1, PRSS8, PRX, PSAT1, PSMD12, PTCH2, PTGFR, PTGS2, PTP4A1, PURB, PYCR1, PYGM, R3HCC1L, RAB11FIP5, RAB42, RACGAP1, RAD9A, RADIL, RALA, RAP2C, RASGRP3, RASL10A, RASSF1, RASSF3, RBAK, RBBP6, RBCK1, RBM14, RBM15, RBM18, RBMXL1, RCC1, RCC2, RCHY1, RCL1, RECQL, REEP4, RELB, RELL2, RET, RFX7, RGMA, RGPD8, RHBDD3, RIGI, RIMKLB, RIMOC1, RIOK1, RIPK2, RIT1, RLF, RLIG1, RMI2, RMND5A, RNASEH2C, RNF138, RNF38, RPF2, RPP25, RPP38, RPS6KA1, RPUSD2, RRAGC, RRM2B, RRP12, RRP9, RSL1D1, SAC3D1, SACK1D, SAMTOR, SAR1A, SCAF4, SCARB2, SCYL2, SDE2, SEC24A, SEL1L, SENP5, SERPINC1, SERTAD1, SESN2, SETD1B, SETDB2, SETX, SF3A2, SGMS2, SGO2, SH2B3, SHMT1, SHMT2, SIAH2, SIRT1, SLC16A4, SLC17A8, SLC22A1, SLC25A19, SLC25A25, SLC25A44, SLC26A7, SLC2A6, SLC30A1, SLC30A7, SLC35G5, SLC36A1, SLC38A2, SLC38A7, SLC3A2, SLC41A2, SLC5A11, SLC7A1, SLC7A11, SLC9A6, SLF2, SMAGP, SMC4, SMCR8, SMIM13, SMNDC1, SNAI1, SNX16, SNX30, SNX8, SOD2, SOST, SPAG5, SPATA2, SPATA25, SPC24, SPCS3, SPMIP1, SPNS1, SPTY2D1, SRA1, SRF, SRSF3, ST7L, STAM2, STARD4, STK16, STK17B, STOM, STRN, STX4, STX5, STX6, SUPV3L1, SUV39H2, SYCE2, SYVN1, TAF13, TAF1D, TAF5, TAP1, TAPT1, TARS1, TBC1D10A, TBC1D10B, TBC1D12, TBC1D22B, TBX19, TCEAL5, TCEANC2, TCP11L2, TEAD2, TFAM, TGIF2, TGS1, THAP2, THAP9, THOC5, THSD8, THUMPD2, TIAM2, TIMM44, TIMM8A, TIPARP, TLCD5, TMC6, TMEM115, TMEM116, TMEM167B, TMEM170A, TMEM214, TMEM39A, TMEM79, TMEM86A, TMPO, TMPRSS4, TMTC3, TNFRSF10B, TNFRSF10C, TNFRSF10D, TNFSF13B, TOB1, TOE1, TONSL, TOP3A, TOPBP1, TOR4A, TP53, TPRN, TPX2, TRAFD1, TRAIP, TRAPPC2B, TREX1, TRIAP1, TRIM26, TRIM72, TRIM75, TRMT1L, TTF1, TTLL13, TUSC2, TXNIP, TYRP1, UAP1L1, UBALD1, UBE2G1, UBXN2B, UCN2, UFSP1, UNC119B, UNKL, URB1, UROD, USH2A, USP15, USP2, USP31, USP37, USP42, UTP15, UTP3, VCPIP1, VIRMA, VMA21, VPS18, VPS37B, WASHC2A, WASHC2C, WDR36, WDR43, WDR47, WDR62, WDR74, WDR81, WDR82, WDR90, WIPF2, WWTR1, XAF1, XIRP1, XPOT, YTHDF3, ZBTB2, ZBTB21, ZBTB24, ZBTB5, ZBTB6, ZC3H12C, ZCCHC3, ZFYVE26, ZIK1, ZKSCAN5, ZMYM1, ZNF121, ZNF132, ZNF165, ZNF174, ZNF200, ZNF229, ZNF234, ZNF26, ZNF264, ZNF267, ZNF296, ZNF317, ZNF324B, ZNF329, ZNF35, ZNF354A, ZNF383, ZNF408, ZNF418, ZNF420, ZNF430, ZNF440, ZNF460, ZNF461, ZNF474, ZNF490, ZNF510, ZNF527, ZNF530, ZNF543, ZNF547, ZNF550, ZNF551, ZNF556, ZNF57, ZNF570, ZNF574, ZNF581, ZNF584, ZNF593, ZNF594, ZNF596, ZNF599, ZNF622, ZNF623, ZNF646, ZNF654, ZNF669, ZNF699, ZNF707, ZNF749, ZNF77, ZNF787, ZNF79, ZNF805, ZNF813, ZNF829, ZNF835, ZNF841, ZNF845, ZNF850, ZNF878, ZNF90, ZNFX1, ZNG1F, ZNHIT2, ZNRD2, ZSCAN12, ZSCAN16, ZSWIM4, ZSWIM8, ZUP1, ZXDB
